Paper: PMC9166443
Source: Rummagene, which extracts columns of genes from supplementary tables. Genes are given as human symbols even where the study used another organism, and not in the table's order.

Column: 13287_2022_Article_2905.nxml--Gene
Caption: sarcomeric proteins and related myofilament elements responsible for regulating cardiomyocyte contraction and cardiac function [**1**]  Function and population frequency of common HCM causal genesMYH7MYBPC3TNNT2TNNI3TPM1ACTC1MYL2MYL3CSRP3
Genes (9): CSRP3 TNNI3 MYL3 TPM1 MYH7 ACTC1 MYBPC3 MYL2 TNNT2
